Paper: PMC9280300
Gene lists read by software from the paper's tables and supplementary files (Rummagene). Names were converted to human gene symbols, whatever the organism studied; row order is not kept.

Column: Table5.xlsx-Hoja2-Unnamed_1
Caption: Click here for additional data file
Genes (35): ABCB1 ABCC2 ABCG2 CYP1A1 CYP1A2 CYP2A6 CYP2B6 CYP2C19 CYP2C8 CYP2C9 CYP2D6 CYP2E1 CYP3A4 CYP3A5 DPYD DRD2 GEN1 GSTP1 GSTT1 NAT1 NAT2 SLC15A2 SLC22A1 SLC22A2 SLC22A6 SLCO1B1 SLCO1B3 SULT1A1 SYCE1 TPMT UGT1A1 UGT2B15 UGT2B17 UGT2B7 VKORC1

Column: Table3.xlsx-Hoja1-Suplemmentary_table_3_Rare_missense_variants
Caption: Click here for additional data file
Genes (29): ABCB1 ABCC2 ABCG2 CYP1A1 CYP1A2 CYP2B6 CYP2C19 CYP2C9 CYP2D6 CYP2E1 CYP3A4 CYP3A5 DPYD DRD2 GEN1 GSTP1 NAT1 NAT2 SLC15A2 SLC22A1 SLC22A2 SLC22A6 SLCO1B1 SLCO1B3 SULT1A1 UGT2B15 UGT2B17 UGT2B7 VKORC1

Column: Table2.xlsx-Hoja1-Suplemmentary_table2_LoF_variants_nonsense_frameshift_splicing
Caption: Click here for additional data file
Genes (23): ABCB1 CYP1A1 CYP2B6 CYP2C8 CYP2D6 CYP2E1 CYP3A4 CYP3A5 DPYD GEN1 GSTT1 NAT1 SLC22A2 SLC22A6 SLCO1B1 SLCO1B3 SULT1A1 SYCE1 TPMT UGT1A1 UGT2B15 UGT2B17 UGT2B7

Column: Table1.xlsx-Hoja1-Suplemmentary_Table_1_PharmGKB_Clinvar_clincal_pharmacogenetic_effect_variants
Caption: Click here for additional data file
Genes (28): ABCB1 ABCC2 ABCG2 CYP1A1 CYP1A2 CYP2A6 CYP2B6 CYP2C19 CYP2C8 CYP2C9 CYP2D6 CYP2E1 CYP3A4 CYP3A5 DPYD DRD2 GEN1 GSTP1 NAT2 SLC15A2 SLC22A1 SLC22A2 SLCO1B1 SULT1A1 TPMT UGT2B15 UGT2B7 VKORC1
